Paper: PMC3432203
Source: Rummagene, which extracts columns of genes from supplementary tables. Genes are given as human symbols even where the study used another organism, and not in the table's order.

Column: 10545_2012_Article_9492.nxml--Gene_mutated
Caption: See also Fig. **1**  Age of death (range, in years) per mutation; > means beyond the age ofNDUFAF1NDUFAF2NDUFAF3NDUFAF4ACAD9FOXRED1NUBPLC20orf7C8orf38NDUFA1NDUFA2NDUFA10NDUFA11NDUFA12NDUFS1NDUFS2NDUFS3NDUFS4NDUFS6NDUFS7NDUFS8NDUFV1NDUFV2
Genes (23): NDUFS1, NDUFA10, NDUFV2, NDUFAF5, NDUFS8, NDUFAF2, NDUFA11, ACAD9, NDUFAF4, NDUFA1, NDUFS4, NDUFS7, NUBPL, NDUFV1, NDUFA2, NDUFA12, NDUFS2, NDUFS6, NDUFAF3, NDUFS3, NDUFAF1, FOXRED1, NDUFAF6

Column: 10545_2012_9492_MOESM1_ESM.xls-Blad1-Gene
Caption: noted and considered (arbitrary) mildly elevated above 2.1 mmol/l (noted as 1 in the **supplementary table**)  Genetic, biochemical and clinical features of patients with nuclear encoded complex I deficiency. Cause of death: Respiratory failure (RF), Cardiorespiratory failure (CRF), Central Hypoventilation (CH), Lactic acidosis (LA), Cardiomyopathy (CM), Brainstem dysfunction (BD), Infection (INF), Multi Organ Failure (MOF), Aspiration Pneumonia (AP), Sudden death (SD); Lactate serum and CSF: mildly increased (1): 2.1 – 4 mmol/l; moderately increased(2) 4.0 – 7.0 mmol/l; severely increased (3): > 7.0 mmol/l; Muscle biopsy: ragged red fibers (RRF), atrophy type 2 fibers (AT2F), lipid accumulation(LPA), atrophic fibers (AF), atypical mitochondria (AM), reduced number of type 1 fibers (RNT1F). (XLS 143 kb)
Genes (22): FOXRED1, NDUFS7, NDUFS6, NDUFS1, ACAD9, NDUFAF4, NUBPL, NDUFA10, NDUFS3, NDUFAF3, NDUFAF2, NDUFV1, NDUFA12, NDUFA11, NDUFAF6, NDUFS8, NDUFA2, NDUFS2, NDUFAF1, NDUFA1, NDUFV2, NDUFS4
